Paper: PMC12646913
Source: Rummagene, which extracts columns of genes from supplementary tables. Genes are given as human symbols even where the study used another organism, and not in the table's order.

Column: fonc-15-1614796.nxml-Table_2-Gene
Genes (41): DPYD, NBN, TP53, EPCAM, ERBB4, FANCA, JAK2, MTHFR, XRCC1, CFTR, BRCA1, EGFR, DNMT3B, HLA-DPB1, UGT1A1, ATR, POLD1, CHEK1, FGFR4, HNF1A, RET, SMARCA4, BRIP1, ERCC2, NOTCH1, APC, MLH3, KMT2C, SDHA, NF2, ATM, PRSS1, TEKT4, POLE, KMT2D, ALK, PIK3R1, MSH2, BRCA2, PMS2, NLRP3
